Paper: PMC10908207
Source: Rummagene, which extracts columns of genes from supplementary tables. Genes are given as human symbols even where the study used another organism, and not in the table's order.

Column: 12935_2024_3273_MOESM1_ESM.xlsx-Proteins-Gene_Name
Genes (2167): OAS3, SLIRP, LAMP1, PSMD14, PSAP, B2M, ITIH2, DHX15, ALDH7A1, EXOSC10, NUDT5, ACTL6A, GSTK1, NUMA1, NPLOC4, SLC1A5, LANCL1, PSMD1, PABPC4, RAB8A, POR, PRPF8, PPP1R9B, HP1BP3, RPL6, TECR, GSTP1, PCBP2, MAD1L1, PRNP, NUSAP1, ARL8A, NHP2, GTF3C5, NELFCD, PRKAR1A, EIF4G1, CAP1, CYFIP2, BLVRB, UBAP2L, CYRIB, DDX6, H3C1, RHOT2, NIT1, CHMP1A, UBE2Z, A2M, ERP44, CHCHD3, DSG1, DDB1, NOL6, LMNB1, NDUFAF2, MTHFD1L, VCL, LYAR, RBM47, PRPF4, PTK2, TIMM50, RPL22, DBR1, KRT10, GRWD1, TSLIG3B, ADRM1, SDAD1, ARPC4, HSPA1A, ACADVL, CSE1L, RPL19, AIFM1, NUP155, EHD3, CD59, MTA2, HEXB, CEP131, SEC22B, LGALS3, UTP6, TM9SF4, KPNB1, LYPLA2, DEFA1, TMEM263, ADIRF, TUBB, GSR, SLC25A1, RARS1, TSLIG3A, SH3BGRL3, RSL1D1, S100A9, RPS11, SCO1, PRPF3, MAFF, CALU, SNRPE, TBL3, PSMB2, CSTB, MRPS26, MRPL43, VBP1, MTAP, MYH9, PGAM1, RPL37A, USP5, NUDT2, G3BP2, DDX18, CTPS1, MTHFD2, SUCLG1, HYPK, LDHB, ZFR, RABL3, RBM22, UQCRB, MYH1, LBR, MEPCE, RPL23A, OPA1, VWA8, LRCH3, HSPA5, PPP2R1A, RPS8, PSME1, RPS19BP1, TMSB10, MRPS31, ERO1A, GART, DYNC1I2, ARHGAP1, GNAI1, SF3B3, RPL15, MAP4, DNAJC8, CKB, ILKAP, YTHDF2, PRPF40A, RRP1, DDX39B, EIF2AK2, CALCOCO2, FDPS, UBA6, DDX39A, HSPA4L, SLC25A10, RDH11, SPINT1, CBX1, EFTUD2, H1-10, LRSAM1, RBM45, TMEM43, MCM3, SPOUT1, EEF1B2, HUWE1, PAIP1, GFPT1, UPF1, NUP210, ISG15, RUVBL2, DPP3, PCID2, ZNF451, RPS15, MRPS21, GANAB, SLURP1, BYSL, MCM5, RPS7, WDR59, HDGFL2, AP3D1, KPRP, KRR1, ERLIN2, LARP1, PLOD1, RIOX2, CDX2, GPAT3, MYOF, CHD4, LEO1, UGGT1, ESAM, MAOA, AFP, HNRNPH2, RPL38, LSG1, MLEC, ESF1, PCYOX1, LYZ, PTGES2, TUBB2A, RBBP6, EXOSC9, CWF19L1, MRPL58, RPS16, MRPL34, MAT2B, RPL26L1, RBBP5, PTBP3, CTBP2, HMGN2, CCDC6, SLC25A5, NHERF2, MRPS12, CCT7, NFIC, HADHB, TIMCC, RPL13, HEXA, IARS1, H1-4, PPP2R2A, RBBP7, MRPS34, NIT2, RER1, SFN, CTSB, RACK1, MAP2K1, HERC2, DEF6, PSMC4, DECR1, KRT73, SPRYD3, SNRPD1, HLA-A, SARS1, XIAP, HSD17B10, CNPY2, RBM34, SF3B1, H3-7, ZNF207, HNRNPL, CTSV, PDCD11, UQCRC2, HGS, NUP153, CASP14, LGALS1, RPL22L1, DDAH2, NOL11, RPS15A, GPD2, SPEN, ATXN10, HADH, TUFM, KRT7, C3, CLINT1, PRPF31, S100A8, IMP3, EDF1, MERTK, DNAJC10, PSMA3, TRIM26, WDR12, PSMD11, SGPL1, NAA50, COXFA4, SLC25A24, TRA2B, TCF7L2, AGO3, ATP5F1A, PRKCQ, KPNA4, ESYT1, OCIAD2, MRPS10, PRDX5, NDUFA9, GTSF1, RTN4, PMPCB, ATP1B1, KIF2A, SNRPD3, PTRH2, RPL18, TAGLN2, PDIA3, VAPA, TOP1, MRPS27, DHX38, ALB, CSTF3, CDA, NUP93, ATG4B, BCLAF1, CLK3, STK24, HM13, RPL24, NXN, TXN, TMEM33, PARN, ANXA3, SQSTM1, SUCLA2, PDLIM5, CDK1, AQR, PTCD1, LMNA, CHD1, SF3A2, PSMB6, PITPNB, MRM3, MTHFD1, MRPL19, DDX19B, CLIC4, VARS1, GMPS, YARS1, UTP4, EIF4E, RANGAP1, VIRMA, SNRPF, ZFP36L1, AKAP12, PFDN2, KRT6A, STK10, ZBTB9, PA2G4, NT5DC1, ELP1, SELENOK, KLHL5, ALDH1B1, SMS, RPS13, UBE2O, AP2A1, ABHD14B, TKT, SLC3A2, MRPL3, CANX, ERLIN1, FHL2, ST13, NUP54, PLAA, SLC39A7, PSMA4, WDFY3, TATDN1, ACTB, PPP6R3, XYLT2, CALR, ATL3, HDGF, SIRT7, SMC3, CARM1, MRPL17, CHTOP, U2AF2, LGALS3BP, ADAR, AHSG, EBNA1BP2, PNPT1, CDC5L, DCTN1, SLC25A22, USP13, PWP2, SMPDL3B, HSPB1, SNRPA1, XPNPEP1, S100A13, DYNC1LI1, PAFAH1B2, SMN1, FTH1, LSM14A, THUMPD3, RPL35A, PPP4R4, DAP3, STOML2, WDR1, SMARCAL1, MDK, MCC, RAB10, SEPTIN11, NCKAP1, MYDGF, FH, MSH6, TWF1, MBD1, PRDX6, RPA1, ACTR1B, NUP133, RPL4, CHERP, YWHAG, TARS1, DNM2, TBP, CPSF4, PDHB, CDC40, PSMD10, DYNLL1, GARS1, RDX, PPIB, ACSL5, RPS21, GOLGA2, FASTKD4, NUDCD1, MRPL39, GTF3C4, MFN2, PRPS2, IGBP1, ZC3H4, HBA1, TRAF2, PPAT, EXOSC7, PAF1, ACOT7, FARSB, PSMA1, MUC5AC, RPL7, UBE2N, IARS2, MAT2A, GOPC, LLGL2, NSF, ERGIC3, DTD1, ANXA11, NDUFS2, STAT3, POLR2H, PSMA5, API5, SLTM, PUS1, UQCR10, NIBAN2, LUC7L2, TPM2, KIF5B, SRP19, SLC25A3, UBR4, SCAMP3, KARS1, MRPL53, RCN2, RCC1L, SRM, GPATCH8, DDX47, ASMTL, CAMK2D, SON, TCF25, IMPA1, NAP1L4, PTMA, MRPS22, LRRC59, SEC23IP, SEC61A1, EIF4E2, ARHGDIA, NFIA, LIMS1, RPS20, GALE, DDX23, CNBP, IDH2, PACSIN3, ERI3, WDCP, HSD17B11, SAR1A, RNPS1, IRS1, PSMC1, KIFBP, RECQL, TPD52L2, SAE1, PDE12, FAM50A, PYGL, RBM39, HYOU1, GGCT, HMGN1, CLUH, AIMP2, PARP1, TMED4, C1QBP, CMSS1, PSMD12, EWSR1, GRB2, TBL2, HNRNPK, FRMD8, FAU, TRIM28, SLC16A1, PDS5A, TARBP2, TRIM72, LARP4, DSG2, EPB41L2, HNRNPLL, ALCAM, PTGR1, PIGR, TSN, CSNK2A2, ZSCAN2, FASTKD2, MRPL24, ALDOA, SERPINH1, PGP, RPA2, WDR43, CSNK1D, LONP1, PPM1G, TXNDC5, CYCS, SSBP1, METAP1, ADSL, NOMO2, TRIM38, PSMC6, TALDO1, ITGA2, DBT, MYH4, GNA13, RPF2, RPL37, MT-ATP6, KMT2C, ERAL1, RPL8, SNRPD2, CRABP2, S100A10, NSUN2, PABPN1, NHLRC2, PDPR, PPIL4, VDAC1, IL18, SNRNP70, ATIC, RALA, NOP10, RPL21, CDSN, RAB25, SF1, PFN2, PCBP1, TRIM25, GSDMA, CACTIN, ASPH, PARP4, EEF2, CNN3, FBXO45, ACTA1, TIMM21, TSHR, TUBB4A, SLPI, DSTN, TENT4B, SPTAN1, TMED10, IDH3A, ENDOD1, APMAP, EIF5, ZNF512, TNIK, AP2M1, SP1, COIL, ATP5F1C, HNRNPUL2, SERPINB5, CAB39, SLK, H2BC11, HNRNPR, ISYNA1, PRKRA, GNAI3, DDOST, H2AC21, SIAE, ECHDC1, CPAP, FAM91A1, HDLBP, EMC8, NDUFS4, ARHGAP18, MAGOHB, MACROH2A2, PDXK, RNASE7, ABCE1, TPD52, AGO2, ZZZ3, EPRS1, RPL27A, SNRPA, HERC6, TRIOBP, TGM2, PSME3, IMPDH1, POLR1C, COPB2, CTSZ, CYC1, NCLN, RAD23A, PSMB3, HSP90AB1, NME1, MARCKSL1, WARS1, EGFL7, BAIAP2, ANGEL1, SEPTIN7, POLDIP2, ILF3, NT5C2, CIAPIN1, EZR, CSNK1G3, KLC1, DDX21, RPLP0, PNKP, EIF4A3, ANXA4, CDH3, XPO1, ILF2, SRSF9, RPL29, TTLL12, MT1G, MRPS7, MRPS17, PNN, MRPS5, RAB5C, PSMA7, ANP32B, UTP14A, CCT5, MORC1, MYH14, ATP5F1D, SMCHD1, EIF3D, PITPNA, CAPN2, TRIM56, RRM1, UHRF2, TRIP6, MRPL14, CWC15, CSNK2A1, EDC4, VMP1, RING1, SERPINA12, ACLY, ACIN1, MYCBP2, PTGES3, NSUN4, CUL2, AGO1, HNRNPH1, HELZ2, FDXR, GSTO1, CTNNA1, NAE1, CD2AP, NUCLEOLIN, ATP11A, EMD, SERPINB12, FXR1, PHGDH, AP1M2, EIF3C, PHLDB2, SEH1L, VPS35, PALLD, KRT2, THRAP3, PYGB, RPTOR, DHX36, ARPC1B, PGS1, MEMO1, CPSF6, SDSL, CLPB, SCAF11, POLR2E, COPS6, NDUFS1, CKMT1A, HBS1L, SUPT4H1, SCP2, ASH2L, RPS28, CDS2, LDHA, MATR3, AKR7A2, RBM3, DOCK5, HNRNPA3, SRP9, TPI1, PRDX1, FOXK1, PDIA5, LRRC47, MAP2K3, EIF3I, DPP9, PPL, DARS1, PLEC, DNMT1, LZTS2, ACTN4, NANS, NSA2, PRKACA, NDUFB10, NMD3, ATP5MG, FLII, PDP1, SRSF3, SMARCB1, WDR5, TYMP, GC, YLPM1, ARL6IP4, ACO2, CAPZA1, GRN, CDV3, NHERF1, HSP90AA1, RPS29, MRPL57, YY1, PDCD10, PFN1, COPA, CTNNB1, HIP1R, SUN2, POLR1E, LAP3, EIF3G, PLBD1, EIF4G2, SARNP, REEP5, TUBB4B, BUD31, MKRN1, EEF1D, SEC24A, VANGL1, UBA1, RRS1, PRPS1, SRSF4, TRMT10C, CAV1, SERPINB9, LYPD3, SMARCA5, SPTLC1, CCT8, NDUFA8, WDR46, HMGA1, GRAMD1C, CD9, PPP1CA, NOL12, DCTPP1, DOCK7, ELAVL1, HMCES, CYB5R3, DNAJA1, SF3B2, CDK2, CDC37, P4HB, ATF1, MTIF2, ITGA3, RPS3, SRPK2, PDCD5, SURF4, PSMD5, CCDC137, SMU1, SETD2, SLC38A1, MRPL1, RANBP2, KPNA6, CYB5B, MCM4, PNO1, PGM2, NONO, DGKA, DDX46, MSN, PKP2, CTNND1, IDH3B, USP15, NUDT16L1, ACTR2, HNRNPM, SEC61B, NIP7, PTPN11, STT3B, PTPN1, ANKHD1, ASCC3, FLNB, TARDBP, HNRNPF, GRSF1, SNX6, GMPPA, ACADSB, RALY, ADK, SRSF1, YWHAZ, LINGO4, PSAT1, WDR11, SEPTIN9, KPNA1, CAND1, HMGB1, PPP1CC, MRPL23, PGK1, ATP10A, TMPO, TMED2, CSNK1A1, MRPL40, CAPZB, C11orf98, H2AC11, DBN1, PRDX3, EIF3L, PMM2, PFKP, ALDOC, RBX1, DSC1, CACYBP, SRSF2, GLUD1, RBM15, STXBP2, PLIN3, ETF1, NMNAT1, RAB6A, POLRMT, UHRF1, AVEN, PAPSS2, APOD, ASS1, MYH6, SDHB, NUP88, C6orf132, BRI3BP, TPM3, H1-0, MT-CO2, AP3S1, NFXL1, FBXO2, TMEM106B, EIF3F, FLNA, SFXN1, S100A6, MKRN2, CUL5, ANXA7, NSFL1C, ANXA2, BBS9, PDCD6IP, THSD4, CLPP, WSCD1, TOP2B, PELO, NUDT21, MCM2, WDR44, CHORDC1, SSR4, CCDC40, MRRF, KRT8, DHX29, SBDS, RNMT, BPNT1, NDUFV1, AK1, FABP5, PLAU, SYT9, ABHD10, APOBEC3F, MRPL47, TUBA1C, SRSF7, RPL35, LMNB2, ZNF768, SORD, SEC16A, RRP12, COL18A1, HEATR1, TOMM22, PSMD4, ACSL3, POP1, PHB2, ITCH, AKAP8, OAT, SLC7A5, DAZAP1, PRPF38B, DYNC1H1, RPS24, HNRNPU, PSMB5, NDUFA5, VIM, MYO1D, MYL9, PPIL1, DDX27, PMPCA, HDAC6, MRPL21, PSIP1, FMR1, MCM6, SNX9, STRBP, SRP72, APEX1, PSMD2, HNRNPC, LASP1, TJP3, GAN, PURB, PTMS, CAVIN1, CCDC88C, SCGB2A2, KRT19, DIS3, DNAJA2, RPL17, PM20D2, SQOR, COPZ1, NKAPD1, LAMB3, RCN1, TCOF1, GTF3C3, OLA1, HIBADH, EIF3M, SMARCE1, PAIP2, MRPS24, EEF1A1, DDX1, DHX30, XAB2, SEC24C, POLR2I, MIDEAS, ACOT9, PHLDA1, AFG2A, GAR1, RTRAF, SSRP1, RPL7A, CRNKL1, NOB1, PSPC1, VPS26B, LARP7, HSD17B4, CUL1, SMC1A, RPL34, MRPS30, AGPS, DDX41, HNRNPD, YBX1, YBX3, FKBP3, PDLIM7, PKM, CCDC63, H2BC12, EIF2S2, EIF3A, UTP15, SNW1, NAF1, QARS1, GOT2, SETD7, ATP5MC3, HSPA9, KCTD17, PSMC5, U2AF1, RBM12, PHAX, PRPF38A, CTU2, UBLCP1, STK39, RPL18A, SNRPB2, SUB1, SLC5A6, FARP1, UTP25, SDHA, BMS1, CSNK2B, DFFA, ANP32A, AK4, BUB3, ITGA6, MRPL30, TAOK1, GSPT2, MRPL2, COPS4, LTV1, RSL24D1, SLC2A1, GTPBP4, PSMD6, SPCS3, METTL16, TMOD3, HMGA2, RBM12B, MLF2, HSP90B1, EIF4A1, PSMD8, DLD, HCCS, ZC3HAV1, ROCK2, MARS1, RBM8A, HBB, PSMC3, KCTD5, UTP18, KAT7, NGDN, RPS19, RBM25, CTTN, ATP5PF, GTF3C1, LTA4H, SLC16A3, COPS2, U2SURP, NAMPT, SUPV3L1, SOD1, RBMS1, PDCD6, NDUFS8, TFRC, XRCC1, NLE1, JUP, MRPS11, NCOA5, SRSF10, ATP5PB, BRIX1, NOLC1, ATP1B3, SREK1, RSU1, YWHAB, OSBPL3, BAG2, FAM120A, PGAM5, SND1, SAFB, GTF2F1, SOD2, USP14, JUNB, RPS17, ARID1A, SERBP1, TFG, CIRBP, MGST1, MCTS2, RPS12, FSCN1, PPA2, SET, CCDC59, HSPA4, ALDH2, NOC3L, FUS, MYH10, MGST3, PPP3CA, ADARB1, CFL1, LTF, NCBP1, FLNC, EIF6, TAF15, OGDH, CARS1, DCD, MTO1, GOT1, DNAJC21, ITPR3, GSN, VDAC3, GNAS, BOP1, COTL1, MRPS23, PCK2, RPS14, USP7, ARGLU1, HK1, PHF6, S100A7, GDI2, CCAR2, CCT3, RPS18, ZCCHC3, RBM10, MICAL3, SRSF5, CAPN1, KRI1, TCP1, PGRMC2, NSDHL, HINT1, RPLP1, H4C1, PSMG2, GPI, KRT1, ASNS, SRRM2, RTCB, UBA5, TAOK2, PPIF, HADHA, PRMT5, CHMP4B, RPS2, MPHOSPH10, TDRD12, DDX24, TXNDC17, LSR, DMD, NOA1, ZNF24, KPNA2, CBX3, NPM1, IDE, TES, STAU2, GCN1, TDP1, EIF3B, PES1, FKBP1A, MYOM1, UBE3A, DAD1, YTHDC1, RPL9, UGDH, PHPT1, WDR18, TCERG1, RPS25, USO1, SNRNP40, AIMP1, HLA-B, CCDC47, COPE, RBM4B, MMS19, HSPA8, PSMD13, MOV10, CPOX, NUP98, VEZF1, NAA10, ABCF2, ACAT1, SSU72, TRMT1, SPTBN1, AP1G1, GNB1, TMED9, ATP2A2, NOP2, RBMX, DLAT, DNAJB11, RPL13A, GORASP2, RAD23B, PRKDC, PLRG1, NIPAL4, AARS1, KRT5, MYO16, PPIG, CPSF7, TLN1, ESRP1, RPL14, DYNLL2, G6PD, PSMD9, SEC13, GALK1, SAP18, SKP1, RBM14, XRN2, RAB7A, DDX3X, RPSA2, MAP7, ATP5MF, SLC25A11, NELFE, PXN, NPM3, TRMT112, SEC23A, RCC2, ECI1, PRMT3, TRUB2, ALDH1A3, EIF4A2, ABCF1, NOC4L, GEMIN6, LRPPRC, TMPRSS13, NPC2, GDF15, ZNF592, TSR1, RBM28, SUPT6H, PSMA2, HNRNPA1, ITPA, SLU7, SRSF6, NF2, DDX5, HNRNPH3, SERPINB3, DCP1A, AKAP8L, RBM6, HSPE1, ZMPSTE24, LMOD2, TUBG1, KIFAP3, MRPL15, PRDX2, TNRC6B, RPS6, CCT2, CSDE1, EPCAM, METAP1D, HNRNPAB, GNB2, RPS23, ERGIC1, FSD1, EFCAB14, BZW1, RNGTT, UNC45A, CFAP100, MCM7, ELP5, FIP1L1, LIN7A, CMTR1, BCKDK, MRPS33, BRD2, PAFAH1B1, CPSF1, PCGF2, SF3B6, PUF60, TPP2, NOC2L, MYO1E, TREML2, SMARCA4, ATAD3A, GAA, PHF5A, ATP5IF1, LRRFIP1, DSC3, COX6B1, HMGB2, SELENOF, HDAC2, RPL10, RPA3, PAK1IP1, CCT4, CLTC, OTUD6B, FAM3C, SERPINB1, NLRC5, COPS3, HLA-C, PAICS, MYO18A, YWHAH, UMPS, LMAN1, XIRP2, HRNR, MDH2, CPNE7, MRPS25, HACD3, SNU13, TTI1, SNRNP200, TUBB6, RRP8, UQCRC1, LGMN, PPP1CB, CTSC, MRPS28, RPL5, TNPO3, RAC3, DBF4B, PAPSS1, POLR3A, EIF3E, PABPC1, PSMC2, WRNIP1, CD44, SGTA, PYCR1, MRPL37, AP1B1, RPL36A, NXF1, SAV1, RAB13, MRPS18A, RAB11B, SRP68, TPM4, NUP205, RAB3GAP1, MIB1, WBP4, TMA16, SART3, SMAD2, RPL26, RAC2, MAGEB2, MDH1, TWF2, SEPTIN2, YWHAE, NMT1, LOC102724023, POLR1D, MRPL38, VCP, MACROH2A1, PRRC2C, DCUN1D5, ANP32E, SUMO2, AHNAK, OTUB1, DNAJA3, IPO9, PEBP1, EEF1A2, AATF, GGH, PPP5C, H2AZ1, CHD1L, TMSB4X, MRPS6, PGM1, TPT1, MPP7, MRPL18, RRBP1, RPL30, TRA2A, M6PR, ACTN1, COA7, RCC1, STAU1, NQO1, CHD2, CPNE2, RPLP2, UBE2L5, PYCR2, DHRS4, EEF1E1, KHDRBS1, MRPL27, BOLA2, MGME1, GNAI2, CS, SNRPC, RAB1A, EIF2S1, RAB21, RRP1B, PDIA6, STMN1, SYNJ1, ACTG1, INTS11, PPP1R13L, CDC23, ESD, AGAP2, CDC42BPB, HTATSF1, ZNF622, MTCH2, FNDC3B, UBE2M, TASP1, CDC42, FAT1, COPS8, PPIA, TPM1, SRP14, CCNT1, DNTTIP2, EIF5B, CAPNS1, RANBP1, CISD1, NACA, SFXN3, ZCCHC8, COPB1, EPHA2, PCMT1, PSMB7, NDUFA13, APOBEC3C, SERPINC1, CRYZ, THOP1, CDK9, ZNF326, ITGB1, RPL32, ANXA5, TRRAP, RPS27L, MYL6, RAB35, HTRA2, NOP58, MSH2, LGI2, TGM3, NOL10, RPS3A, MAPK3, ATP5PO, FBL, MAK16, RBFOX1, XRCC5, PDE4C, RRP9, NAT10, MRPL12, ME1, EIF2S3, SFPQ, DDX54, GULP1, MRPS15, TRIM21, MRPL44, EIF3K, ZNF316, ARCN1, CHRAC1, NFKB2, PCNA, NOSIP, LARP1B, LETM1, RPL28, DST, ITPRID2, FKBP5, RPS27A, FAM120B, KRT9, IMPDH2, SCYL1, HNRNPA0, SFSWAP, MESD, GLG1, DNAJC11, ZSWIM7, TIA1, GTF2A2, TAOK3, LACTB2, PSMB4, ATP6V1C1, RBM26, PPM1A, BLMH, SRP54, AP2B1, ERH, PSMB1, WDR75, NCBP3, KRT14, SURF6, AZGP1, DDX10, MAPK1, EIF3J, TRPM8, POLR2B, MSI2, IMP4, ARF5, RPL12, PFKM, PUSL1, DARS2, PNP, DCXR, HNRNPA2B1, CSTF1, RPL23, CCDC144A, PCNX2, UTP3, POGZ, DEK, GNL2, MRPL13, ARF4, GATAD2A, SNX2, NOP56, ERI1, RPS10, MAGT1, STRAP, ETFA, PSME2, ILK, GRB7, PPA1, DCAF7, WBP11, NAA15, CTSD, USP17L15, RAMACL, CAPRIN1, P4HA1, EED, GAPDH, ATP1A1, CWC22, ADSS2, FXR2, DPM3, HARS1, RPN1, KDM1A, CEBPB, PUS10, KRT17, SUPT16H, EMG1, MOB4, PPAN, CKAP4, TFAM, ACAT2, NFKB1, RPL11, AP1M1, ITGB4, CTCF, YTHDC2, VDAC2, PGD, SART1, POLG, SUGT1, RPL3, ZGPAT, PURA, DNAJB1, SMARCC1, PRKCSH, DIRAS2, PLCB3, PREP, UCHL5, PSMD3, C1orf167, RPN2, RO60, TBCA, PARP2, RAB14, ARF3, TRIM41, ECI2, PWP1, DLST, NOL7, MRPL46, RNPEP, S100A14, PTK7, TONSL, ARF6, RPL31, NOP16, NDRG1, CRIP1, SUPT5H, DHX9, AP2S1, ATAD1, DKC1, GLO1, NFS1, ETFB, SF3B4, RFC3, NIF3L1, CIAO1, RPS5, FLG, PSMD7, KPNA3, RPS27, IMMT, CEP85, CAT, ALYREF, PRPF19, PSMA6, PAPOLA, ALDH18A1, STT3A, IGF2BP3, SRRM1, SDF4, TUT4, ANXA1, KPLCE, DNM1L, ANXA6, IQGAP1, UBE2K, TXNDC12, TIAL1, PDIA4, SNRPB, CALML5, MRPS2, CMPK1, S100A11, HLTF, FCF1, HMGB3, SYNCRIP, PGM3, ARPC2, POLR2A, UBE2V1, BCAP31, DDX42, KHDRBS3, GDI1, RNH1, NT5E, RFC1, NUP160, AKR1A1, AHCYL2, MRPS35, SRRT, GLDC, MRPS9, MRPL9, EGFR, RAB2B, RPS9, UGP2, STIP1, PRDX4, ZRANB2, PTCD3, STARD9, CHMP2A, DPYSL2, AGK, RBM4, UBTF, TJP2, PCYT1A, GTF3C2, RPL36AL, ACP1, ETHE1, RPS4X, SBSN, GRPEL1, SNX27, NCBP2, CLIC1, CNDP2, ATP5F1B, RBM17, ZNF787, HPRT1, HSPH1, FLG2, YWHAQ, GNL1, KTN1, PRPF6, TOMM40, ZNF346, NDUFA10, NARS1, NASP, FEN1, LMAN2, PPP2CB, RPL36, FUBP3, AHSA1, TUBA4A, RRM2B, MRPL48, HEXIM1, CCDC124, MYBBP1A, ATP5PD, MRPS16, MYG1, PARK7, PDCD2L, TPR, MTREX, IDH1, NEMF, ELOC, ARHGEF7, TMX3, OGA, UBA2, ADH5, OR13H1, MTDH, CPNE3, BCCIP, MYO1B, STAT1, EIF1AY, CORO1C, DNPEP, PIP, MYO6, RAN, ENO2, ARL1, CBX8, GSS, COPG1, PDAP1, TNPO1, RAVER1, ADNP, PISD, RUVBL1, NDUFB9, CDK11B, FUBP1, FN3KRP, EIF3H, ARPC5L, MYO1C, MCMBP, AFG3L2, PRMT1, RBMX2, MCCC2, USP11, ATP5ME, LSM4, RPS26, RPL7L1, IPO7, MRTO4, MTA1, DICER1, FASN, JCHAIN, CCAR1, TCEA1, MRPL49, SERPINB6, ORMDL3, NIFK, TRAP1, MOB1B, MRPL50, CAD, ABCD3, SORBS3, SMURF2, KLK7, VAT1, KRT18, TRIM47, DDX17, SUCLG2, ZCRB1, HAT1, TJP1, ZCCHC7, PTBP1, FKBP4, RBBP4, TXNRD1, ACBD3, SF3A3, MRPL4, SEC23B, MTPN, CCDC121, MFAP1, MTERF3, DCAF13, AIP, MRPS14, KHSRP, METAP2, PLOD3, NUDC, GIGYF2, EIF1B, ATAD3B, WDR3, RBM7, SF3A1, LUC7L3, KRT16, COX5A, AGPAT4, ZNF638, RPL10A, UBP1, H1-2, HNRNPUL1, ZNF668, BSG, SRPK1, GLOD4, S100A16, SF3B5, MRPS18B, UTP11, RBMXL1, GNL3, RANBP3, RRP15, EIF4B, CNP, DNAJC7, NOP14, ELOVL1, NPEPPS, DSP, EIF5A, TFCP2, PLG, FERMT1, CDCP1, AHCY, RPP30, UTP23, C8orf82, WTAP, LARS1, KCMF1, RAE1, DHX40, WDR33, PCDHAC2, MRPL16, HNRNPDL, IPO5, COX4I1, FAF2, LIG3, RHOA, PFKL, TOP3B, CHMP5, XRCC6, TXNL1, CCDC9, TMED7, MYL12B, SLC25A6, GAPDHS, MKI67, ENO1, PDHA1, MYL6B, IFITM3, ATXN7L2, SNX1, RPUSD3, CCT6A, RBP1, FTSJ3, CPNE1, SHMT2, ALDH9A1, PHB1, RAB18, SSB, DHX57, HSPD1, WDR82, IGF2BP2, NKRF, RBM5, MVP, RPL27, FARSA, FN3K, WDR36, HDAC1, ATP6V1A, POLR2L, EEF1G, CAPG, ZC3H18, CALM1, PLS1, SARS2, MRPL45, GNA14, APOBEC3B, SERPINA10, GBE1, GTF2E2, G3BP1
